Paper: PMC5681595
Gene lists read by software from the paper's tables and supplementary files (Rummagene). Names were converted to human gene symbols, whatever the organism studied; row order is not kept.

Column: 41598_2017_14909_MOESM10_ESM.xlsx-Sheet1-Supplementary_Table_9_Significant_differential_CGCs_between_subtypes_3_and_2_q_0_001_in_283_WES_CNA_analysis
Caption: Dataset 9
Genes (128): ABL2, ACSL6, AFF4, APC, ARHGEF12, ARNT, ATM, ATR, BAP1, BCL6, BCL9, CACNA1D, CARS1, CBL, CBLB, CCND1, CCND2, CD74, CDC73, CDKN1B, CHD4, CNBP, COX6C, CTNNB1, DDR2, DDX10, DDX6, EBF1, EIF3E, EIF4A2, ELK4, ERC1, ETNK1, ETV5, ETV6, EXT1, FANCD2, FAT1, FAT4, FBXW7, FCGR2B, FCRL4, FGFR3, FGFR4, FH, FHIT, FLI1, FOXL2, FOXO1, FOXP1, GATA2, GMPS, H3-3A, IL2, ITK, KCNJ5, KDM5A, LEF1, LHFPL6, LMNA, LMO1, LPP, MALT1, MAML2, MAP3K1, MAP3K13, MECOM, MITF, MLF1, MLH1, MLLT11, MUC1, MYC, MYD88, NCKIPSD, NDRG1, NPM1, NSD1, NSD2, NTRK1, NUMA1, NUP98, PAFAH1B2, PBRM1, PBX1, PCM1, PCSK7, PDGFRB, PHOX2B, PIK3CA, PIK3R1, POU2AF1, PPARG, PRCC, PRRX1, PTPRC, RAF1, RANBP17, RAP1GDS1, RECQL4, RHOA, RHOH, RPN1, RSPO2, SDHC, SDHD, SETD2, SLC34A2, SLC45A3, SMAD2, SMAD4, SOX2, SRGAP3, TBL1XR1, TET2, TFG, TFRC, TGFBR2, TLX3, TP63, TPM3, TPR, UBR5, VHL, WWTR1, XPC, ZBTB16, ZNF384

Column: 41598_2017_14909_MOESM8_ESM.xlsx-Sheet1-Supplementary_Table_7_Permutation_analysis_of_high_frequency_pathway_genes_in_ESCC
Caption: Dataset 7
Genes (17): AJUBA, CDKN2A, CREBBP, CUL3, DCDC1, FAT1, FBXW7, KDM6A, KMT2D, NFE2L2, NOTCH1, NOTCH3, PIK3CA, PTEN, RB1, TGFBR2, TP53

Column: 41598_2017_14909_MOESM8_ESM.xlsx-Sheet1-Unnamed_1
Caption: Dataset 7
Genes (17): CDKN2A, CREBBP, CUL3, DCDC1, FAT1, FBXW7, KDM6A, KMT2D, NFE2L2, NOTCH1, NOTCH3, PIK3CA, PTEN, RB1, TGFBR2, TP53, ZNF750

Column: 41598_2017_14909_MOESM7_ESM.xlsx-Sheet1-Supplementary_Table_6_Significant_Mutated_Genes_of_ESCC
Caption: Dataset 6
Genes (21): AJUBA, CDKN2A, CREBBP, CUL3, DCDC1, FAT1, FBXW7, KDM6A, KMT2D, MED15, NFE2L2, NOTCH1, NOTCH3, PIK3CA, PTEN, PTH2, RB1, TGFBR2, TP53, ZNF716, ZNF750

Column: 41598_2017_14909_MOESM14_ESM.xlsx-Sheet1-Supplementary_Table_13_Significant_Mutated_Genes_distribution_across_ESCC_projects
Caption: Dataset 13
Genes (18): AJUBA, CDKN2A, CREBBP, CUL3, DCDC1, FAT1, FBXW7, KDM6A, KMT2D, NFE2L2, NOTCH1, NOTCH3, PIK3CA, PTEN, RB1, TGFBR2, TP53, ZNF750
